Gene lists read by software from the paper's tables and supplementary files (Rummagene). Names were converted to human gene symbols, whatever the organism studied; row order is not kept.

Genes (5): TEAD1, AGTR1, ASAH1, ABCB1, OCA2
Column: IJHY2022-4278675.nxml--Unnamed_0
Caption: significant difference was discovered when their data were analyzed as measurement data format previously (**Table 5**)  Effects of irbesartan in different genotype patientsABCB1CCCTTTAGTR1AAAC

Paper: PMC9668479
